Paper: PMC3434208
Gene lists read by software from the paper's tables and supplementary files (Rummagene). Names were converted to human gene symbols, whatever the organism studied; row order is not kept.

Column: pone.0043987.s001.doc-0-Gene
Caption: and a list of SNPs typed can also be found in Tables 2 and **S1**  List of all candidate polymorphisms considered in our work.(DOC)  Click here for additional data file
Genes (40): IL22, CFTR, RTN3, IL17RE, IL13, GBP7, ADORA2B, ABO, NOD1, TLR1, TRIM5, GNAS, ADCY9, TLR6, ACKR1, LTA, TLR9, IL17RD, FCGR2A, C6, IL4R, SLC44A4, HBB, IL1B, CD40LG, CD36, TNF, IRF1, NOS2, G6PD, DERL3, IL1A, IL20RA, TLR4, SPTB, IL4, CR1, ADGRE1, ICAM1, IL10
